Paper: PMC11707606
Source: Rummagene, which extracts columns of genes from supplementary tables. Genes are given as human symbols even where the study used another organism, and not in the table's order.

Column: bbae704.nxml-Table_1-Gene
Genes (8): APH1B APOE NRG3 SORL1 LRRC7 RPS6KC1 BIN1 ROR1

Column: bbae704.nxml-Table_1-Gene_1
Genes (8): SPI1 LINGO2 SYNPO PALD1 SMYD3 ADAM10 PCDH9 SRGAP2B

Column: supplementary_table_8.xlsx-ST_8-Gene_name
Genes (16): APH1B APOE BIN1 SYNPO RPS6KC1 SMYD3 LINGO2 ADAM10 LRRC7 ROR1 NRG3 PCDH9 SPI1 SORL1 PALD1 SRGAP2B
